Gene lists read by software from the paper's tables and supplementary files (Rummagene). Names were converted to human gene symbols, whatever the organism studied; row order is not kept.

Genes (6): C1QTNF2, DIXDC1, LPAR4, SIRPB1, TMEM106B, TMEM116
Column: fmed-07-609582.nxml--Cell_surface_protein
Caption: in lambda screens. The number of kappa LC interacting proteins was lower (in total 2**3**)  Localization and expression of interacting proteins unique to either lambda or kappa light chainCLIP4COX15FAM127BGARSKCNAB2MECRPRH1RBM47RPRD1ATLK1TRIM21VDRWIPF1ALBCRYZBAIAP2L1CDK10

Genes (16): ALB, BAIAP2L1, CDK10, CLIP4, COX15, CRYZ, KCNAB2, MECR, PRH1, RBM47, RPRD1A, RTL8A, TLK1, TRIM21, VDR, WIPF1
Column: fmed-07-609582.nxml--Intracellular_protein

Paper: PMC7838590
